Paper: PMC13633243 (part 2 of 4)
Gene lists read by software from the paper's tables and supplementary files (Rummagene). Names were converted to human gene symbols, whatever the organism studied; row order is not kept.

Column: 41467_2026_77903_MOESM20_ESM.xlsx-Sheet1-Unnamed_4
Genes (1471): EPCAM, IL18, BARX2, MT-ATP8, ZNG1F, ADTRP, RCCD1, LARP4, TMEM65, UBAC2, GRAMD1C, PRLR, CASTOR2, BLTP3B, ZDHHC13, HSD17B8, GEMIN8, CYP3A43, SGK3, SNX11, CC2D1B, EVI5L, NSUN7, BCL2, BACH2, RHPN1, FANK1, MTERF3, SPRED2, INSYN1, CENPV, MRPL50, AKAP19, ATP6V1D, KDF1, CLEC3B, GTF2IRD2, PITPNM1, SHROOM2, UMAD1, RAD1, GALNT17, TMEM61, GCHFR, NCMAP, GARIN5A, RHBDD1, SEZ6L2, DNAJA3, STK35, PTPRF, OTUD6B, ARHGEF16, MPHOSPH6, SCN9A, MAP2K6, SLC67A2, UNC80, ATP6AP2, GRIP1, PTGES, SLC2A8, B3GNT8, PACRG, EXTL2, RXYLT1, RSPO4, CEP78, PIGB, FN3K, KLHL22, STOX1, ATP6AP1, EVC2, WDR5, ENPP1, ASB5, SLC33A2, STX6, OXLD1, ATP6V1A, PRDM4, TFAP2A, ACOT4, ELP3, PLEKHA8, PPP2R5A, INSRR, EPPK1, SREBF1, RMP24, NBL1, ASB1, BAIAP2L1, APOC1, FOXI2, HHAT, CDK14, FAAH2, NR6A1, MAP4K3, SH3TC1, ATP6V1H, GALNT3, SLC75A1, BOK, PLPPR1, FOXO1, SCIN, ASB13, MT-CO3, PDE4A, GSR, HAGHL, PLAGL2, ENPP5, MROH1, ADAMTSL1, BMP7, SSX2IP, GPR63, SCGB2A1, SIRT4, SH3RF2, MR1, MRPL37, RICTOR, PLA2G4F, MEAK7, STAP2, MARCHF10, SCN2A, SFMBT1, SLC35F4, CUL7, COL24A1, NINL, EPB41L4B, PRKCD, PPP4R2, KRTAP5-8, RNF157, MEMO1, SLC2A12, HS6ST3, ELMO2, AADAT, PYY, PLCH1, SPTLC3, KRTCAP3, SKAP1, CRB3, ARHGAP8, CYP27A1, FER1L6, TFDP1, INSIG2, OXNAD1, THRB, ZNF684, ZBTB43, TINAG, DEPDC5, CIAO2A, FZR1, ABCC3, KIFC2, PDE4D, CAB39L, SH2D3A, WDR27, KLK1, FZD7, TENM2, EBF2, MNT, SLC25A35, CGNL1, TMEM80, CAT, CLPB, DIPK1A, NPR2, TMEM182, COA3, NUDT16, PLEKHJ1, SLC26A7, DDX52, PCCB, STK3, DSC2, ST8SIA5, L3MBTL4, SINHCAF, COLQ, TBXAS1, RGP1, PPP1R12B, SIM1, ABCA10, STK39, PLPP4, KIF3B, ARHGEF28, KLHL26, STAC2, FAM234B, GAREM1, ENPEP, SUSD1, MT-CO1, SNCA, SLC29A1, SORD, FAM3C, SPX, SHTN1, CRYL1, BSG, CEP72, SLC67A1, CRTC1, PEX7, ZBTB34, ZNF154, BDKRB2, DHRS2, CYTIP, POGK, CALN1, TMEM237, STARD10, SPTBN4, RNF152, CAAP1, TMEM101, SOWAHA, TMEM120B, ZNF74, MLXIPL, PRUNE1, TOR2A, DOCK8, GK5, DUSP15, IQCH, SLX4IP, ZNF280B, HADHB, BCL9, KIAA1549, MBP, ZNF236, SDCBP2, CPAMD8, OGDHL, ZNG1A, ZBTB47, PLEKHA7, ITPR1, PAQR5, IGSF3, ZNF248, SULT1C2, LAMA2, TTC39B, LEF1, ARSG, TJP3, TMCO4, PCNX4, EPDR1, KIF21A, CMYA5, GPRIN3, FAM153A, ATAD3B, POMGNT1, TMEM168, KBTBD12, MRM3, FAM24B, APOE, TANGO2, EMC10, FBXL19, MT-CO2, RALGPS1, FXYD4, IQGAP2, OXCT1, SCN3A, ERO1A, RCAN3, IGF2BP2, ANKRD9, HCN2, ING5, CTNS, ARHGAP28, ZWILCH, GSTZ1, UNC5D, CDH1, ZNF513, AP1B1, E2F5, BCL2L13, TMPRSS2, KLHDC4, IGSF22, TTI1, CASZ1, PRKCA, ITGB3, SLFNL1, OGFOD3, GPSM2, FNDC3A, TRIM41, ATG4D, FNDC10, THSD7A, KIF24, PKDCC, KCTD11, UCHL3, GPAA1, ERC2, CYP39A1, SEC23IP, ACVR1C, AMN, DPP10, CHST2, SAMD12, PPP6R1, ZBTB40, TTF2, CCBE1, ITPRID1, ESRRG, EML2, ABCA7, UAP1, PSKH1, ZSCAN5A, MINDY1, PLS1, GAS2, SLC22A5, ITIH5, RCE1, HIC2, NRDC, PPP4R4, ZNF79, SMYD2, SALL3, SPATA6L, FOXQ1, NSMF, PDE3B, URB2, VSTM4, P2RX4, UBE2QL1, SCTR, SLIT2, SLC25A27, CKMT1B, STK11, C6orf136, VWA5B1, WNK3, RPS10-NUDT3, PDSS1, YEATS4, DNAI3, KANSL1L, STYX, CCNJL, GNGT1, AP1M2, SEMA3C, CTDSPL, ANGPT1, PLBD1, GK, TRAF2, ANKFN1, SPPL3, SMIM22, STAMBPL1, ELMOD3, PLCG2, CRAMP1, AXIN1, PTPN2, MAN1C1, TRAPPC14, CASP3, RNF123, FAM221A, BICDL2, SLC66A3, HMOX2, IDH3A, PPFIBP2, AZGP1, MEGF9, SACM1L, CITED4, ELOVL7, ZDHHC1, ANKRD22, GTF2H2, DBF4, ASB9, RAB40B, NBPF3, PLEKHB1, DAAM2, EFNA5, PHRF1, TCF7, BIN2, CDKL4, TENM3, CA2, TMLHE, MAN2B1, WDR24, PLCB4, NIPSNAP2, SOAT1, LPCAT4, CD72, NUPR2, WBP1L, PLEKHB2, RBL2, CCDC68, DNAJC9, FASTKD1, NOL12, SPINK1, RNPEPL1, TMEM38A, KREMEN1, SDC4, CLYBL, KICS2, IDUA, TMEM42, ATP8A2, RHCG, SYK, RETREG1, SETBP1, SQOR, B4GALT7, TBC1D14, ALOX5AP, OPRM1, SLC24A2, MARCHF9, SACK1F, CEP152, NHLRC2, TRIM71, TBC1D4, TYSND1, GALNT16, CACNA1D, MAFA, SERPINF2, GNA11, ZNF283, PCMTD2, MCOLN3, ZKSCAN1, GKAP1, GPR160, PMPCB, SPINT1, ATP6V0D2, SCAMP1, HACD4, CAPG, ZNF530, TSPAN5, PTER, TPD52, C5orf63, GLIPR1L1, ZNF784, MAPK13, HNF4G, MT-ND3, PKP2, DSG2, PFN2, DIRAS1, TNS3, MAGI3, PIK3C2G, MIF, C17orf113, C9, DAB1, ARL6, SLC37A1, CXorf38, SLC4A9, HCCS, RCAN2, WDSUB1, NDUFAF5, BBS5, CTSD, ARNT2, FBN3, SLC25A40, PALLD, DHRS7, DIAPH1, FNDC5, MKRN2OS, NHLRC4, TMEM213, CAMK2N1, ZBTB41, TTR, RAD50, ZDHHC3, HTATIP2, SCART1, LANCL2, SPSB4, SERINC2, MYZAP, PDE11A, MSI2, WASHC3, SHROOM3, SVEP1, FRMD7, MEGF6, CA8, TNS4, CA12, MAGI1, SGMS2, TMEM163, TMEM220, SDC2, B4GALT3, MAP1LC3A, VDAC1, LIMK1, DHX32, N4BP3, PATJ, IPCEF1, NELL1, ERP27, ANXA3, FAM229A, CCDC187, SCMH1, ERBB2, ST3GAL6, SIPA1L3, DOHH, SFTPB, ABCC4, GRB7, ZNF99, TFCP2L1, SMIM24, ECHDC3, FZD3, EEFSEC, NPNT, CMTM4, ABCA8, NHSL3, ERBB3, NHERF1, ZNF514, FAH, PTP4A3, SLC38A9, CDYL, METRNL, SMIM5, ABCC5, MT-CYB, KCNJ13, CLDN8, ARL4D, TAF7L, RACGAP1, SLC39A4, ZFP57, EFEMP1, CALCA, SLFN13, SELENOI, C1orf53, MMD, MAP3K5, ST14, OLIG1, GLCCI1, SGSH, LITAF, PYGB, CUEDC1, CELF2, MRPL3, CCNI2, CAPN15, C10orf143, ACTR3C, ESRRA, CEP85, ZDHHC18, MCCD1, CD44, NIPA1, TXNRD2, KCNMA1, CCDC180, KRT18, KCNC3, SPTLC2, GALNT13, LIN7A, GCGR, ATP8B4, VPS33A, BBLN, COL9A2, TRAF3, TMEM51, FAM234A, CR1L, ASAH2B, SEC23B, ZSCAN31, HMGA1, STRADA, CPPED1, MRPL14, MRAP2, APEH, B4GALNT2, LGR4, FOXP1, POFUT1, MTMR1, SLC38A3, ZDHHC11B, FRMPD4, GPR143, DDR1, IPO13, TLCD4, TMEM170B, LAMB4, SLC16A5, GPAT3, ZNF16, RASSF4, CIB1, EGFR, PALS1, PHF7, F10, CHPF, DUS4L, MALRD1, RASSF6, ADRB1, MTX2, GNG12, GTF2F2, ITGA2B, ORMDL3, ERGIC1, RUNX2, GLIS3, GALNT10, REV1, SCAI, GCLC, FAM110B, AMPD3, FYB2, EFCAB6, PRKAB2, SH2D4A, PRDM6, NSD2, SETD4, MOB1B, TIMD4, TOP3B, ZNF728, GOLT1A, KYNU, RMND5B, ADCK5, INPP4A, TRIM2, KIT, RBM14-RBM4, CAMK2B, LGALS3, HTR3B, LIN9, FGF12, SNX24, FAM3B, ERCC6, FHIT, DPP6, DSCAM, SMYD4, TMEM91, CCDC134, RPAP1, TSPAN10, EDC3, NFS1, GULP1, STXBP2, RORC, PRKAB1, CCDC62, RAD54L2, CIT, GPR137B, ANKS3, SLC38A4, ZC3H12C, RNF169, MEIOC, ATP6V0B, ATAT1, UST, TCF3, SAXO1, SLC27A4, RIPOR3, PTPRC, PGCKA1, BCAS4, FBXL17, MGAT4B, ABCA6, CAPN10, ITPR2, CEP192, DSCAML1, POLR3E, RAP2C, RTKN2, GALE, DSP, SLC52A3, NCAPD3, AGL, HSD11B2, KLC2, ZNF775, ERLN, CFTR, MYOCOS, MT-ATP6, ZNF726, CCDC198, TRIM7, TSGA10, STX18, TPPP, CARS1, KRT8, CNTN3, CNPPD1, FTCDNL1, NUP210, CTPS1, AP1G2, SLC29A4, LRRC9, CSNK2A1, TMEM116, WDR77, ATP6V1C2, CXADR, METAP1, CDYL2, VSIG2, PMFBP1, TRMT2B, FOXI1, ACTC1, CA3, TCHP, C19orf81, MPPED2, WFDC2, KLHL36, FGF13, FGD4, MT-ND6, ALDH5A1, BSPRY, ACSBG1, ENOX2, ST3GAL1, ADGRF1, LONRF2, C12orf75, INTS7, CBLC, USP10, SACK1B, REEP1, ZNF687, CLEC16A, MKKS, RBM11, ATF5, TMEM106C, LIPH, RUNDC3A, GLCE, LIMS1, SPTBN2, NUP37, NPC1, KLHDC2, PEX14, TRAF3IP3, CAPN5, CAPS, PTGFR, SETMAR, PICK1, DMTN, CEPT1, TOP6BL, DLL1, KCNG3, PAK5, GPSM1, APMAP, ALS2CL, SGPP2, TM7SF2, USP28, LRRC7, KCTD12, AMFR, HEPACAM2, MED9, GCOM1, GNPNAT1, PPP1R3F, CLMB, SAXO4, SIAH3, PTPRT, MUC1, PPARG, YDJC, POLD4, DENND2D, ZFYVE1, SETDB2, ANKRD29, SLC25A15, SLC9A4, WDR72, MT-ND1, INPP5B, ACADS, CSMD3, MAPKAPK3, CACNB2, EFCAB13, GALNT7, SEC14L5, TMEM33, NRXN3, SREBF2, LOXHD1, DMAC2L, SRARP, ATP9A, R3HDM4, THEM4, EARS2, C2orf72, CERS4, TMEM53, ZNRF3, NAA30, RHPN2, MYO5B, LRP11, FLVCR2, MLEC, GOLGA8B, FRK, SUGP2, LTK, HOXD1, NEURL1, TOM1, PROCA1, OPN3, AHCYL2, ZNF555, SYT13, TSEN2, SYT9, GALNS, ANXA4, CLNK, PTBP3, CLIP1, SLC16A10, MVB12B, NAP1L4, TMEM117, ENTREP1, FBXO4, ITPRIPL2, STARD3, GATB, ALDH1A3, MAP7, SEMA6C, SLC35H1, C1GALT1, TBC1D24, KNL1, PGAM5, PPP1R26, LENG8, TULP4, TRMT61B, PRKACB, SH3YL1, GSS, AIFM1, SMPDL3A, MED12L, E2F3, NEDD4L, PRKN, PDZD2, KIAA1328, TTC9, EXD2, MANEA, PTGR2, RALGPS2, GTF2H2C, HIGD1A, ELAVL2, MYO1D, AVPR1A, TMEM98, SLC16A11, DPP3, NAT9, GPLD1, RAB9A, ELOVL6, HTR4, ZSWIM5, ENTPD6, GMPR, ZNF783, SH3BP4, DAP, ATP6V0A4, GRIP2, PCNX3, KLHL27, CCNDBP1, MYCBP, DCAF16, ANKDD1B, TRAPPC6B, SHPK, HCAR1, GBA2, FGF7, ADAMTS18, RBM15, PABPN1, ZHX1-C8orf76, POU2AF3, HMGB3, PARVB, CLDN7, TESMIN, CORO7, ATP7A, RMC1, PRKCZ, CCDC126, SLC22A15, PTGER3, EDARADD, C6, QTRT1, ZBED8L, NDOR1, SBF1, EIPR1, HMGCS2, BSND, LRMDA, FBXO34, ZNF880, RUFY3, EXOSC7, NLRP2, ANKRD44, NTN1, DOCK5, KRT7, CLIP4, SMURF1, GRHL1, RHOD, RIOX2, ATP6V1B1, PXK, PEX2, FA2H, MRPS5, CYP2R1, SIX5, AREL1, TRIM8, CNKSR1, MUC20, MAP3K7CL, CDC50B, PPIL2, TFEB, FAAH, ANGPTL1, KCNC4, LURAP1, BLNK, BNIP1, PRKG1, EPS8, COL4A3, DCP1B, SLC43A2, LAMA3, MYOT, CDK8, ERMAP, FBXO27, PSD3, MYH14, CALCB, PNPLA8, DNAH14, LRRN2, NUDT12, ABHD2, FNBP1L, ULK1, DCLK2, SLC25A39, PLLP, MCRIP2, CCNT2, IRF6, ACADL, MKNK1, WDR6, ADAM22, NADSYN1, SCNN1A, STK33, BLTP3A, TIPE3, PITPNM3, CKMT2, SLC35B2, AQP6, CIPC, PLCL1, CLIC6, SPIRE2, ANKS1A, MTHFD1L, LOXL1, GPAM, MISO1, ARID3A, FYCO1, SPATA20, PDE1C, MREG, C19orf12, B3GALT6, CCDC34, RNASEL, SYT10, PGD, PRRG1, PAX8, YAF2, SAYSD1, CECR2, ADAMTS5, SLC5A6, NAB2, ITGAV, SLC16A3, TBC1D1, CHDH, HAUS8, TNFRSF21, ITGB6, ZMYND19, CFAP144, TTC1, PIGQ, SPOPL, NCAPG2, MED28, UBXN10, TMTC4, CHST10, DEAF1, DCAF6, VEGFB, FAM13C, PKIA, BTBD8, CACNB3, PRKRA, PTCH1, SCRN1, STRADB, DMRT2, PDE1A, GYPE, IMPA2, GPD2, DNASE2, MTNAP1, LRRC4, UGT8, GUF1, SEC31B, ATP6V1G3, DENR, CISH, GTF2IRD2B, DPF3, VPS37D, AIFM2, ZNF516, CTTNBP2, MYO10, DMKN, ADAP1, UHMK1, RAB15, SYT17, FAM117B, MRPS35, SLC29A2, ARSL, CCDC167, RAD9A, SLC35F3, SLC14A2, SNTB1, MPP7, ZNF750, TCFL5, CTDP1, GIPR, DOP1B, PLAAT4, MAB21L3, RTN1, GPD1L, PTPRJ, FAABTP, WNK2, KIF16B, RAB3B, PSMG4, ATP6V1E1, OSBPL2, KCNC1, GRAMD2B, KCND3, SPDYE5, TOX3, PLEKHH1, RINL, MOB3B, FOXP4, FGFR2, SCOC, DOCK10, TBL1X, FGFRL1, C5AR2, SORL1, STIM1, RAB31, CAB39, ZER1, CTF1, SUSD3, FAM78B, PLEK2, S100A2, OVOL1, STAP1, PPP1R1C, LY86, NOVA1, TRMT9B, DFFA, SLC11A2, CD276, SHANK2, RAB25, FOXN3, MAPRE3, STUM, DPY19L2, MBOAT1, ARAP1, THOP1, LAMB1, TATDN1, PLCE1, SOCS7, PMPCA, GSPT1, FBP1, FANCC, GARNL3, FOXK1, EPN3, ABCA5, IRS1, VDR, RBM47, SLC26A5, DIP2C, JADE3, SERGEF, TNIK, ARHGEF5, PPP1R9A, SYCP2, NXPH2, MYCBPAP, SPESP1, SH2D1B, CES4A, OXGR1, MACROD2, N4BP1, PLAG1, SAMD5, LMO7, THSD7B, PDHX, CDA, FAM107B, TRPV4, CDH12, OTUD3, PRKAA2, ARHGAP18, DPP7, ADCK1, NLN, TLDC2, TRIM68, CWH43, CHURC1-FNTB, NF2, ST7, OGDH, GPT2, CCDC137, HOXB9, COL6A1, TAF4, LRRC24, NLGN1, CLCNKB, COPRS, IGHMBP2, WWP1, FREM1, HGD, EMX2, ZMPSTE24, SRC, IL6R, FBXO46, IFRD2, THRSP, FHIP1A, MET, C5orf34, SLC22A23, DRD2, KCNK1, STPG2, NNT, BNIP3, SC5D, MT-ND5, SLC9C1, COX19, SLC9A2, TSPAN1, ABCA9, OXR1, CSTF3, PPM1B, OBSCN, ENDOV, RHBG, SLC38A1, APLF, COL10A1, PLA2G4A, GLTP, ATP7B, TLR1, LRRC27, ATL2, DZANK1, CTXND1, FAM184B, PDIK1L, MYO19, TWF1, ACAD8, DOT1L, CAPN13, ARSJ, C16orf95, SIDT2, ASXL3, RWDD4, GRB14, SCRIB, MACC1, LOC107983987, ZNF662, SCUBE2, ZNF10, SPNS1, COL4A4, ECI1, ALDH1A1, ENAM, JADE1, KCTD13, SLC26A4, SDHAF1, ZNF19, ITGA6, MGMT, NR2E3, SCCPDH, B4GALT6, INPPL1, RNASEK, PTPN21, RTN4, LSM12, SHOC1, ABO, UBALD1, CSF2RA, PSKH2, RAB40C, NAV2, ZDHHC23, ELMOD1, LNPEP, ALG11, ZBTB22, EFHD1, UCP2, TGIF2, FBXW4, B4GALNT3, PLXNA3, RETREG2, PRR5, COQ2, RTKN, NIPAL1, BCO2, PRMT8, ZNF672, MITF, TSPAN17, MIB2, CNTNAP5, KNTC1, ADGRF5, PPP2R3B, PKIB, DNAH6, PAPPA2, NCR3LG1, PLPP5, PDP1, RBFA, DGKI, ARMC7, CAMTA1, TRUB1, NRL, DCAF4, FMO5, SLC4A1, TMEM178A, DMD, AKT2, INTS9, FKBP14, ANP32A, MYRIP, SGSM2, BANK1, ZSWIM3, PIERCE2, LY6K, CYRIB, FAM169A, DNAJC5, ECT2, IQSEC1, NPM3, FBXL2

Column: 41467_2026_77903_MOESM20_ESM.xlsx-Sheet1-Unnamed_5
Genes (1448): LPCAT2, BDH1, LRMDA, GRHL2, PEX11B, GRIK5, ALDH18A1, NECAB3, TGFA, CCDC148, ANKZF1, GOT2, DNAJA3, GRIA3, CIART, ALDH4A1, RNF215, HPGD, PLPP4, FHIP1B, FRMPD1, MORN2, CDKL3, PTPN20, INAVA, GNGT1, SUCLA2, FASTKD1, HPN, DCDC2, FAM20A, PMS2, FGD4, TRPM3, COQ10A, FECH, TRUB2, FLAD1, ATL2, SGMS2, IFNLR1, MRPL16, SYT7, SDHA, GK5, THNSL1, CPXM2, SERPINA4, ITGB5, KLHL32, TUB, EYA3, MYO6, SPSB4, SLC2A12, SCN3A, METTL8, MED17, DPY19L2, PEX1, ATP10A, MCUB, USP50, DNAJC25, FIG4, MT1G, SLC35B4, VPS50, PRR13, SLC39A6, PTPRF, HSBP1L1, RHBG, AIG1, HOXD1, MAL2, COPG1, RARRES2, PET117, PARD3, UQCC5, WDFY2, CCDC125, EPOR, SGPP2, NRIP3, CCDC171, POLR1A, TRIM32, SDK2, ATP6V0B, PLD1, NAA40, COQ6, PCCB, PIP4K2C, KLHL13, PTGR2, FHIP1A, OAF, RHCG, POMGNT2, CXADR, WRAP53, SLC11A2, KLK1, PIGO, SLC36A4, THAP2, CTSA, C12orf60, ABHD4, TMEM254, PEG3, FGFR4, FAM222A, TPD52, ARHGAP8, DPH2, YIPF1, ADGRG1, GPC5, CDK14, C9orf40, ZDHHC15, ACP6, ALDH5A1, FDFT1, FA2H, MT-ND2, NUDT14, CARNMT1, POP5, NDUFB1, BICC1, ABCA9, ZNF540, MEGF9, ACADS, TXNL4A, BCL2L1, GOLGA8B, SUSD4, SPINT1, MAPRE3, HOXD9, RASSF8, RGL3, EYS, RBM19, LAS1L, TTF2, ZBTB41, UBAC2, FANK1, CEP170B, ST6GAL2, SERAC1, SLC25A36, TMEM143, TUBB4A, GSTO2, CTC1, PEX19, TMEM63B, HOXD11, QRSL1, HOXD4, PTPN23, UNC119B, MAP9, CTU1, DNAJC11, NDUFA10, ZNF573, BSPRY, TMEM182, CPM, ACACB, COQ4, PLS1, ERC2, HPD, LGR4, HDDC2, LONP1, EPM2A, MYO5A, NPIPB15, CA12, PSKH1, TLK1, PVALB, PLXNB1, TOR2A, BCLAF3, OXSR1, CDCP1, MT-ND5, MCCC1, ZNF433, NR1D1, USP43, SLC9C1, EPHB1, TMED3, UBE3C, SLAIN1, ZNF33A, CPNE5, SSC4D, CISH, EPB41, CFAP69, DYNLT2, ATP6V0E2, FBP1, RAB15, LHFPL3, ACADM, FNDC10, ESYT3, TMEM121, COX5B, CECR2, IGSF3, RAD54L2, APEH, ACO2, ECEL1, LIG4, KCNH7, POMT1, CKMT2, MYO5C, TOP1MT, LTBP2, CDC23, PMPCA, LARP6, CEP85, NCKAP5, XKR6, COPRS, ZNF774, CALB1, HMBS, ATP5F1B, FAM131A, TRPM7, TMEM120B, ANK3, PLEKHA5, STK39, PRKCZ, PCNX2, MYO5B, CHST9, COL4A6, C3orf52, CLTC, PPP1R12C, DTWD2, BRF1, PDE4DIP, DACH1, MARK1, MED20, BLTP3A, FABP3, TNFSF13B, CEL, PDE4D, CLMN, PDE7B, KIF23, BRI3BP, SHISA3, RNF212, CHODL, SGK2, STARD10, MIB2, CLDN8, DAB1, QPRT, RIC3, PFKFB2, MTR, SUSD3, FAHD2B, TAFA2, CMTR2, REPIN1, SCAND3, KCTD8, GSTM3, CYB561D1, IGFBP3, MYL3, CTDSPL, SPTBN2, OPLAH, CSDC2, PPP1R3C, ESRRA, FAM151B, ATP5PB, TMEM69, SLC44A3, GLDC, ESRP1, DAPL1, BANK1, ATP5F1C, PIGQ, CGN, XPO5, MAPDA, TAL2, TOM1L2, SUCLG1, MTX3, PRKAG2, TOM1L1, ABCA6, VAV3, AP1S1, AP1M2, THEM4, ASB1, USP44, ADAP1, CA2, GAL3ST1, FN3K, NHSL3, NHS, KNDC1, AHCYL1, CNNM2, ZNF250, EPHA1, UQCR10, RBPMS2, DARS2, ZNF248, TRPM6, AP2A2, MBOAT1, IPO13, UQCRC2, NAALADL2, TLR5, UQCRC1, FAM219B, PABPN1, SCUBE2, MCCD1, CGA, ERBB4, COL4A4, EPCAM, STRIP1, ADAMTS16, CYB5R5, GABRA2, SLC60A2, NPAS2, FAM149B1, ADAMTS17, MT-ND3, SLC22A15, ARFGEF2, AKR7L, OTUD3, RHPN1, HADH, KLHL3, KLF15, FZD4, GTF2IRD2, NIF3L1, PLCXD2, SLC7A8, APOOL, MIPEP, CADM4, SPRYD4, KIF3A, TEPSIN, RBBP9, AIF1L, SHTN1, TMED1, MRPL19, ZBED11, TCF24, CACNA2D2, ZNF717, DCUN1D1, ATXN1, RBM14-RBM4, IRF6, COBLL1, MDH2, OXTR, COL4A3, MRPS12, RTL8C, PCBD1, LARGE2, COX7B, ENOSF1, RAB17, FGF13, COL6A1, LANCL3, WASHC1, DAGLA, DLD, ZNF320, CHDH, STAM2, ARHGAP39, MACROH2A2, MPDU1, HSD17B1, NCLN, TXNRD2, ECRG4, SAMD5, AKR7A3, COG7, PPFIA2, MFF, HMGCLL1, CADM1, HSD3B7, ZKSCAN7, ATG4D, PLA2G4F, CHCHD3, GGT6, TRABD2B, DUSP28, ZNF516, VPS18, STX18, KCND3, ABCA5, CLUL1, MCCC2, KCNJ1, HMGCL, ZNF283, RNF43, MPP1, DNER, FASTKD5, ZNF99, KNG1, PFKFB1, NOS1, FAAH2, EDA, ATP6V1A, TSTD1, NOS1AP, DNA2, PIP5K1B, HOXB8, MAP7, PLEKHD1, ATP8A1, GSTM4, WNK1, ARHGEF18, RNPC3, MAGEE1, PGAM2, GCA, PDE8A, COX7A2, BSND, CLCN5, ANKS1B, RABL2B, MTFMT, SUPV3L1, TPPP, TMEM213, PFKM, SLC2A11, MAD2L1BP, PTH1R, KANK1, DPP6, HAUS8, PLA2G15, MELTF, GALNS, PAFAH2, ACAA2, PTGES2, SEC23B, ATPAF1, FAM171A1, UBXN2B, MT-CO1, LHX1, MYORG, REXO2, LDHD, DVL3, ZDHHC1, CRYZ, HMGCR, TDP1, SLC2A4, ZNF169, DCAF8, ATP5F1A, TAFA1, RETREG1, FBXO16, LRGUK, KCNIP1, DUSP26, GATA3, SMUG1, IRGQ, KIAA1958, SLC30A9, TBC1D24, FRK, PATJ, PEBP4, PCP4, MAIP1, UST, MYOM1, MLXIPL, DUSP15, SLC25A35, PLA2G12A, SFXN5, TRIM50, CLCNKB, NLRP2, CASZ1, SGSM3, FBXO44, RNF157, LRTM1, GABRB2, HSD11B2, MTRF1, ENPP5, PRRG2, NDUFS2, EPHX2, MUC1, AMPH, ANO5, TSLIG3C, CBR4, STEAP2, NR6A1, CAP2, TSC22D4, MTMR7, RAB11FIP5, ZNF135, LLGL2, MECOM, MCRIP2, EFNA5, KY, ATP6V1H, KREMEN1, AKAP1, NQO2, BLNK, ASAH2B, DYNC2H1, CLASP1, UQCRQ, GNPAT, PRSS23, MAP2K6, PRICKLE2, C6orf120, OPHN1, PFKL, TPD52L1, RAB3IP, CFAP91, SUSD1, SIRT5, HOGA1, C18orf32, SCRIB, GPC1, KIAA1614, SFMBT1, DENND1B, DMXL2, MYPOP, ARSG, AGAP9, VWA8, PPP1R42, ANKRD7, FSTL5, PCBD2, CA10, MED12L, MPC2, DLAT, SLC6A8, SLC29A3, CNOT6L, IBTK, FAM241B, PERP, EFHD1, TMEM116, STK32A, MEI4, PPP2R3A, IDH3A, IL17RE, PBXIP1, MT-CO2, DIO2, TMEM67, BOLA2B, TOX3, P2RX4, C5AR2, ARSL, BMPR1A, HINFP, MT3, ADAMTS19, UBA5, GRB14, ESRRB, LRRN2, ITPKB, ATP5MF, MAGI2, COL4A5, DNAH11, SPR, ASPNAT, HGD, PHF10, PTGR3, DHRSX, ARID3A, PABPC1L, NGLY1, CASTOR2, LYSMD1, C5AR1, RHOBTB2, CPS1, TEX264, FZD6, PRMT7, SCUBE3, ENTPD5, MRPL30, RTN3, ABCB7, TFCP2L1, ANXA11, CLUH, ATP6V0A4, KMT5C, ABCC5, MMP24OS, GSTZ1, SUPT3H, CCDC28B, SLC47A1, SLC25A12, DPCD, ZNF395, TMEM9, B4GALT3, ATP5MC3, SPDYE21, FREM1, TMEM101, SCNN1A, VDAC1, ESRRG, PDE7A, CFAP47, AK2, GDPD1, KLHL22, ILDR1, PARD3B, EPB41L4B, CCDC93, SYNGAP1, SPTBN4, ZNF680, SGPP1, APOO, NUP210, SLC11A1, PPIF, SERPINA5, POLI, FXYD2, WLS, EYA2, GLCE, TOX, HPRT1, TADA1, SARS2, SLC12A3, B4GAT1, PGBD5, TMEM178A, HOXD10, SLC27A4, CCSER1, MAMLD1, POGLUT3, MTIF2, NEU1, MRPL15, DNAAF9, EXPH5, DMAC1, ACTR3C, FTCDNL1, ZNF483, CMYA5, ZNF317, GUF1, KLHL21, DNAH7, RAVER2, MAD2L2, SPP1, AFMID, FITM2, RGN, TSC1, PARP2, SKAP1, SFXN1, ACAD10, PRTFDC1, DUS4L, HOOK1, PCCA, CYS1, HS6ST2, CUL7, ICAM3, CCDC167, MTX2, SPOCK1, TRMT61B, COQ9, POM121C, MIX23, AGL, NBPF1, ZNF512B, ATP6V1B1, SLX4IP, FBXO2, ZNF154, MAP3K9, SPRING1, ERBB3, CDCA7L, PILRA, BACH2, AUH, SC5D, PLPP2, CLCNKA, FRAS1, AGRN, SMPDL3A, FBXO27, ERMP1, TMEM72, SLC19A3, MITF, SYT13, MT1F, SFXN4, GPAM, PIK3CD, DROSHA, LYPD6, CACNA1D, DBT, LAD1, OPRM1, FAM20C, LRP1B, CWH43, ARNT2, EARS2, SH3BP4, BPHL, XDH, GCGR, HSD17B8, GTF2IRD2B, RPS6KA1, ZNF385D, MMP14, APBB2, LIN7A, GRAMD1B, TACC2, CCNB1IP1, NAA60, SIM1, NNT, MT-ATP6, MICOS13, PRDM10, RASSF7, RAB3A, KSR2, CLIP4, CMTM4, AGAP1, USP30, MYRFL, LYPD1, TMEM164, SYN2, ATP5MC1, CTSD, HIP1R, CD96, PEX6, MT1H, BEX2, ATPAF2, TSC22D2, MSANTD3-TMEFF1, GGT7, B4GALT4, SPPL2A, FXYD4, OSBPL2, USP24, TESC, LRRC28, SACK1H, PTGFR, PPP1R1C, CDAN1, LSS, SLC30A2, SLC60A1, CES2, CDC50B, ALDH6A1, KCTD1, CCDC24, CASR, TXK, SPATA20, SLC6A12, FCGBP, SLC3A1, GVQW3, ZSCAN2, SLC25A27, PXMP4, CISD1, ZNF266, SLC67A2, SERINC2, LRPPRC, CLINT1, MSR1, RALGPS1, DMAC2L, CALN1, KCNQ1, RMI2, FHOD3, TP53I13, WNK4, SLC24A3, CLDN12, PALLD, UNC45A, MAGED1, TJP3, IVNS1ABP, PHGDH, SOX6, IPCEF1, SCAP, CLMB, SLC27A2, DHX35, TUBB2B, PRSS8, SIAH3, RGS14, SYNGR1, CDC14B, ADAMTS13, ABCB8, TANGO2, NIPSNAP2, QDPR, ACADSB, MRPS7, ENTPD6, SNX10, NAGLU, ACOX2, AMIGO1, ATRN, SH2B1, PCDH1, DGLUCY, ZNF839, PABIR2, IHH, NUP88, APLP2, SLC39A3, CAMK4, LRP8, SALL2, TMEM38B, SMS, RFWD3, GAREM1, SCO1, UNC13C, CACNB4, BCL7A, RNF170, OSBP2, DOCK7, PAXIP1, HLF, CAMK2B, PTGR1, DNASE1, SORD, COL27A1, SACK1B, DLG5, BARX2, AMPD3, SALL3, SGSM1, ZDHHC11B, TTN, MSH2, NEK11, TRHDE, CBLC, SULT1C2, HOXD8, PRTG, NDUFS1, PREPL, FAM167A, BORA, PTPN3, SAMD12, ATG16L1, MSI2, CS, PTCD3, EME2, PPP1R26, ULK3, ZFYVE26, ITPR2, ME3, KLHDC3, COBL, NDUFAF1, PLCD4, MAML2, TIMM8A, PNMA8A, MAP3K15, CDK8, SHANK2, GPRIN3, SLC25A16, NIPA1, PGCKA1, AMY2B, MARCHF8, SCN2A, RGS10, NDC1, DEFB1, PFN2, UQCC1, CA1, STAMBP, PPARA, ACVR1C, GBA2, ZDHHC2, SLC16A10, CALCR, MRPS25, CCDC80, SNX29, PDHA1, TADA2B, KCTD7, SCN7A, CLCN2, SLC35F5, SLC9A2, KIFC2, DNAH14, OVOL2, C1orf50, OSBPL3, ALPK3, VSIG2, IDH2, WASF1, ZNF527, ENTREP2, PDHB, SH3PXD2A, NDUFA9, MNMIP1, UNC5C, AACS, URGCP, CSNK2A1, MFHAS1, XYLB, TMEM185A, MRPL27, SNTG1, ASAP3, PKHD1, ZNF225, GAD1, GEMIN8, SHC3, OLR1, PHKA1, ATP9B, FHIT, TUSC2, COQ5, PTK7, ECHDC2, MLEC, SPACA9, ZNF780A, VDR, ZFAT, STRBP, C1orf54, PGM1, DHX30, TEX2, TMEM245, NEXN, HAVCR2, MYO1B, CABLES1, FOLR1, TOMM70, AIFM1, CRISP2, MKS1, MTERF3, ZC3HAV1L, MKNK1, WDR91, ADAT2, MICU2, RRAGD, ZNF780B, CPT2, MDH1, API5, ACSL4, NDUFB2, SCML2, DCP1B, C6orf136, CSE1L, MRS2, TEX9, RAP1GAP2, RAPGEFL1, CDH16, MORN4, THBS4, NFS1, TNFRSF19, STK32B, PAK6, NAP1L4, ATP1A1, GRIP1, G6PC3, NFE2L2, UNKL, FRMD3, FBXO22, BRINP3, ARHGEF9, SGPL1, TUBE1, METAP1, NDUFAB1, PLEKHJ1, C19orf12, GOLT1A, FAM169A, KCNJ10, SRD5A1, PHF21B, ANKRD18A, HYKK, E2F5, MFSD8, GPR160, TYW5, ADA2, STAC, ARHGAP6, LARS2, ERBB2, NUDT12, CNIH4, TNK1, MTERF1, GLB1, CCNB1, FMO4, TXNRD3, ALDH1L1, CYP4X1, TFRC, ABTB3, DEPDC1B, COX10, SUOX, KCNQ3, NPRL2, B4GALNT3, MT-ND1, TFEB, ACSL6, ACOT11, IGSF8, MOCOS, MIF, FDX1, RASGEF1B, TINCR, RPS6KA6, TMEM161B, TACO1, ZBED8L, SOBP, SNTA1, CADPS, ZNF518A, ARSD, ZNF549, ALDH1B1, NDUFA3, UBA1, PTH2R, NDUFB3, EMSY, PSMA2, MMP15, GGA3, GMFB, CEP152, ELOVL4, FAXC, TTC39C, SLC38A7, POLL, BAG4, ARHGEF10L, SELENOM, C1orf122, SLC27A1, BCAS4, PDZRN3, ZNF514, OGT, WDR72, BAIAP3, FBXL17, SRRM4, MTCL1, SLC9A7, SMPD1, CKMT1A, LINGO2, POGK, LDAF1, PHYH, LAMB4, SLC35F2, CLDN7, CYRIB, FMN1, TCEA3, HMG20A, WDR55, TRIM71, ZNF493, GSDME, DHRS11, PAIP2B, ISOC1, TFB1M, ABCA10, PPARGC1B, DPY19L1, MROH7, LIPG, GHITM, ZDHHC23, RMP24, ZNF418, IQSEC2, ICA1, P2RY6, LZTFL1, ZNF568, AFG2B, ENPP4, TNNC1, ZBTB49, UXS1, PID1, RABL2A, TMEM161A, EGF, GPI, TP53BP1, TPMT, DDB1, ELMOD3, GMNN, COX5A, CIAO2A, DHX15, PPTC7, ZNF552, SOCS7, GNB5, TRPV4, VPS16, FSTL4, PIK3C2G, TSPAN6, EDEM2, NT5DC1, FAM185A, ZNF253, MIGA2, DIRAS3, ATP1B2, MRPL4, AEBP2, GCAT, WDR11, CSPP1, LTO1, LHPP, TMEM260, PANK1, NDUFAF8, KCNN3, TRIM73, EFEMP1, GABARAPL1, GPR27, POU3F3, FOLR3, RAB11FIP4, CA3, CYP39A1, DCBLD2, SNRPN, MAPK4, DNPH1, RORC, TOM1, SCX, PARP6, SLC5A12, SLC6A17, PRR15, ANKRD16, TMED8, TRAPPC9, GLE1, EPN3, ZC3H8, FAT1, SORL1, BACE2, PFKP, ELOVL7, ANKRD52, ALG1, SLC25A30, SLC4A2, INPP5J, MMUT, NDUFV1, CRABP1, AGRP, TMPRSS2, PLPPR1, ABCB9, TRMT9B, CPEB4, CRYBG1, APCDD1L, KANSL3, SEC31B, AOC1, HHAT, CCDC198, CKAP5, GCLC, RP9, DTNB, MYO3B, KCNJ16, IQSEC1, LSM11, SLC1A5, METTL22, PROM2, UNC13B, SAP130, TFAP2A, ARV1, DMTN, RABEP2, EYA1, VPS11, OBSCN, MT-ATP8, TNS4, MAN2A2, ZMAT3, MED9, MTURN, PER1, COX20, GSR, PGAP3, SLC5A6, RMDN3, OGDHL, EMX1, HSF4, GCNA, PSME3, ETNK2, NDUFS3, SCPEP1, RNF44, MKKS, MRPL37, KL, SLC29A2, WDR27, NEXMIF, TRMT2B, PAQR5, PNPLA4, SNTG2, TMEM108, ZNF664, ZSCAN1, FRMPD2, IL1RAPL2, CACNA2D3, PER3, SPATA6, OGDH, ACTR3B, SEC14L6, GRB7, TMEM8B, C1orf226, TMEM52B, LRBA, SFRP1, GAMT, KCNJ13, USP2, HOXD3, SDR42E1, RAC3, ERCC6, OXNAD1, ANKRD9, TIMM29, DUSP9, ITPR1, AFG3L2, MRPS16, HACD3, SLC25A40, HEXA, FSD1L, HIF1AN, ECI2, GTF2IRD1, ABCA2, ATP1B1, LETMD1
